Paper: PMC9884695
Source: Rummagene, which extracts columns of genes from supplementary tables. Genes are given as human symbols even where the study used another organism, and not in the table's order.

Column: Table1.XLSX-Sheet1-CEACAM5
Caption: Click here for additional data file
Genes (33): ITGA5 CEACAM6 CHEK2 IKBKG ITGB1 BCL2 MYBBP1A MAP3K7 TFDP1 ZNF304 AKT1 CRYBA1 ANKRD13C PIK3CA STK11 PTK2 SNAI2 MTOR TSC2 TLE5 BMF PDK4 DAPK2 E2F1 PTRH2 NTRK2 BRMS1 SIK1 SRC MCL1 TLE1 CAV1 NOTCH1
